Paper: PMC9035641
Gene lists read by software from the paper's tables and supplementary files (Rummagene). Names were converted to human gene symbols, whatever the organism studied; row order is not kept.

Column: fgene-13-835355.nxml--Description
Caption: Results revealed that SEMA5B expression exhibited a positive relationship to MMR genes in KIRC (**Table 4**)  Correlation analysis between SEMA5B and MMRs and DNA methyltransferase genes in TIMER and GEPIARDNA MMRsMLH1MSH2MSH6PMS2DNA methyltransferase genesDNMT2DNMT3ADNMT3B
Genes (7): DNMT3A DNMT3B MLH1 MSH2 MSH6 PMS2 TRDMT1
